Paper: PMC6399339
Source: Rummagene, which extracts columns of genes from supplementary tables. Genes are given as human symbols even where the study used another organism, and not in the table's order.

Column: 41419_2019_Article_1456.nxml--Receptor
Caption: purpose, we analyzed at first a panel of ~30 murine antibodies recognizing more than **1**  Activation of TNFRSF receptors by soluble TNFSF ligands and TNFRSF-specific antibodies4-1BBCD27CD40CD95Fn14GITRLTßROx40TNFR1TNFR2TRAILR1TRAILR2
Genes (8): CD27, CD40, FAS, TNFRSF10A, TNFRSF10B, TNFRSF18, TNFRSF1A, TNFRSF1B
